Paper: PMC6970039
Gene lists read by software from the paper's tables and supplementary files (Rummagene). Names were converted to human gene symbols, whatever the organism studied; row order is not kept.

Column: CAM4-9-476-s006.xlsx-1_Raw_SNP_and_SNVs-Gene; CAM4-9-476-s006.xlsx-1_Raw_SNP_and_SNVs-Transcript_HGNC
Caption: Click here for additional data file
Genes (16): AXIN1, AXIN2, BAX, CTNNB1, EPCAM, EXO1, MLH1, MSH2, MSH3, MSH6, PCNA, PMS1, PMS2, POLD1, POLE, TGFBR2
